Paper: PMC6985240
Source: Rummagene, which extracts columns of genes from supplementary tables. Genes are given as human symbols even where the study used another organism, and not in the table's order.

Column: 41408_2020_276_MOESM1_ESM.docx-0-Gene_refGene
Caption: lymphocytes with condensed chromatin and inconspicuous nucleoli with a sinusoidal pattern of infiltration (Fig. **S1**)  Supplementary material
Genes (102): PPRC1, ZNF888, GOLGA6L2, ZNF681, ANTXRL, RNF208, BCL2L11, ERICH6B, AOC1, SMARCA2, ZNF99, MCIDAS, MUC17, ADAMTS16, SLC75A1, ZNF431, ZNF326, FASLG, GZMB, GFRAL, ARMCX4, RANGAP1, PLEKHG2, PAXX, SRRM5, ERCC4, BICRA, CACNA1E, IGFN1, GSE1, FTHL17, DNAJC21, WWC1, MUCL3, NEB, FBN3, MED22, ALMS1, AHNAK2, ZNF730, NCKAP5, FAM124A, RP1L1, MUC1, HAS1, SMC1B, ZNF586, TCHH, RBMXL3, LEKR1, ADGRA3, ZSCAN1, NPAP1, KIAA0232, ZNF676, ZNF678, ACAN, MYL1, MUC5B, MIB2, DSC3, FLG2, MEIKIN, CENPI, SETD2, FOXF1, MKS1, MLXIPL, CLIC6, MED12, ZNF71, CACNA1I, ZNF208, NEUROD2, PCDH7, ARRB2, MAPK14, INO80E, TEX13C, HAL, ZNF723, HMGCR, SOX9, CDH11, ZNF845, TRIM41, ZNF714, PLEC, DHX57, EPN1, PTPN21, MUC19, MUC22, SMURF2, JAK3, FAM47B, STAT5B, TSC22D1, FOXL2, CBX2, KCNH7, TCF7

Column: 41408_2020_276_MOESM1_ESM.docx-1-left_nearest__gene
Caption: lymphocytes with condensed chromatin and inconspicuous nucleoli with a sinusoidal pattern of infiltration (Fig. **S1**)  Supplementary material
Genes (9): CMC1, MACROD2, ERG, NPFFR1, GGTLC1, STARD3NL, MYO16, NR4A2, SETD2

Column: 41408_2020_276_MOESM1_ESM.docx-1-right_nearest__gene
Caption: lymphocytes with condensed chromatin and inconspicuous nucleoli with a sinusoidal pattern of infiltration (Fig. **S1**)  Supplementary material
Genes (8): GGTLC1, SETD2, CMC1, LRRC20, SORL1, NR4A2, MYO16, ERG
